Source: Rummagene, which extracts columns of genes from supplementary tables. Genes are given as human symbols even where the study used another organism, and not in the table's order.

Genes (15): AJAP1 ANK2 AXL BCL6 CKMT1A FBN1 GAST HPD OSBPL1A PHGDH POLE2 RAB3A SLC25A4 TEX9 TMEM163
Column: ncomms11173-s3.xlsx-Suppl_Table2_customGeneSets_gmt-Unnamed_338
Caption: Supplementary Data 2Brain disorders gene sets and genes. Differentially expressed gene lists were mined from the indicated publication or PubMed identifier (PMID)

Genes (15): CMTM3 FAAP20 FBN2 GSTA4 KIF15 MAPK1 NPNT OSBPL3 SLC8B1 TERF2 TINAGL1 XPO1 YPEL1 ZFPM1 ZNF219
Column: ncomms11173-s3.xlsx-Suppl_Table2_customGeneSets_gmt-Unnamed_339
Caption: Supplementary Data 2Brain disorders gene sets and genes. Differentially expressed gene lists were mined from the indicated publication or PubMed identifier (PMID)

Genes (12): CERS6 CNTNAP5 EDN2 FBXL5 GABARAPL2 GP1BA HSPB8 LYPD1 NDRG2 NENF PRDX6 VPS33B
Column: ncomms11173-s3.xlsx-Suppl_Table2_customGeneSets_gmt-Unnamed_340
Caption: Supplementary Data 2Brain disorders gene sets and genes. Differentially expressed gene lists were mined from the indicated publication or PubMed identifier (PMID)

Genes (16): AMPD3 CDCA7 DYNLT2B ENPP1 FAM120AOS FAM167A FAM3C FBXL7 GTPBP4 HLA-E MCF2 MRPL9 NCR3 PCSK1N SLC3A2 WDR44
Column: ncomms11173-s3.xlsx-Suppl_Table2_customGeneSets_gmt-Unnamed_341
Caption: Supplementary Data 2Brain disorders gene sets and genes. Differentially expressed gene lists were mined from the indicated publication or PubMed identifier (PMID)

Genes (15): CANX ERCC6L FBXO2 GADD45G GBA1 GDF3 HAGH KCNJ12 OR4D1 PEA15 PFKFB1 PLCE1 PTPRT RPS15A SMARCA4
Column: ncomms11173-s3.xlsx-Suppl_Table2_customGeneSets_gmt-Unnamed_342
Caption: Supplementary Data 2Brain disorders gene sets and genes. Differentially expressed gene lists were mined from the indicated publication or PubMed identifier (PMID)

Genes (15): CAMKV CHST3 DBI FBXO9 FKBP11 KCNA6 RPS10 SLITRK4 SRRT SYP TPT1 TRIM56 TSHZ2 TXNDC11 YPEL1
Column: ncomms11173-s3.xlsx-Suppl_Table2_customGeneSets_gmt-Unnamed_343
Caption: Supplementary Data 2Brain disorders gene sets and genes. Differentially expressed gene lists were mined from the indicated publication or PubMed identifier (PMID)

Genes (13): CADM1 CDH9 CHST14 DBI ENDOD1 FDFT1 H3C11 MIA NRSN1 PLLP SOAT2 SV2B TXNRD1
Column: ncomms11173-s3.xlsx-Suppl_Table2_customGeneSets_gmt-Unnamed_344
Caption: Supplementary Data 2Brain disorders gene sets and genes. Differentially expressed gene lists were mined from the indicated publication or PubMed identifier (PMID)

Genes (16): CFHR3 DCXR FDPS FOXD1 GRM8 IL17RB LMTK1 MRC2 PDCD2 SH3GL2 SRP72 SYNM TAF11 TMA7 TYRO3 VIPR2
Column: ncomms11173-s3.xlsx-Suppl_Table2_customGeneSets_gmt-Unnamed_345
Caption: Supplementary Data 2Brain disorders gene sets and genes. Differentially expressed gene lists were mined from the indicated publication or PubMed identifier (PMID)

Genes (16): ARHGAP12 CAMK1D CORO1A CSNK2B FETUB GM2A JADE1 MEI4 NEK11 NEUROD6 NPC1L1 PHF5A SERF2 SGIP1 SMPD4 TRIM38
Column: ncomms11173-s3.xlsx-Suppl_Table2_customGeneSets_gmt-Unnamed_346
Caption: Supplementary Data 2Brain disorders gene sets and genes. Differentially expressed gene lists were mined from the indicated publication or PubMed identifier (PMID)

Genes (15): ATP1B1 CANX CDC40 COL3A1 DDAH1 FEZ1 GFPT2 KANK1 LAMC1 LAMTOR5 LDLRAD1 NWD1 PAK3 PDHA1 SOCS4
Column: ncomms11173-s3.xlsx-Suppl_Table2_customGeneSets_gmt-Unnamed_347
Caption: Supplementary Data 2Brain disorders gene sets and genes. Differentially expressed gene lists were mined from the indicated publication or PubMed identifier (PMID)

Genes (14): ABCF3 CAMK1 CMKLR1 ETV2 FEZ2 GALM GLYR1 GPRASP2 ISOC1 PJA2 SIM2 SLC8A1 SORBS3 ZIC4
Column: ncomms11173-s3.xlsx-Suppl_Table2_customGeneSets_gmt-Unnamed_348
Caption: Supplementary Data 2Brain disorders gene sets and genes. Differentially expressed gene lists were mined from the indicated publication or PubMed identifier (PMID)

Genes (16): BTBD3 CHAD ENTREP1 FGF1 GPR65 IFNGR1 LMO2 MNX1 PAX9 PRRG4 PWWP2B RAP1A SLC6A17 TRAF4 WDR13 YBX1
Column: ncomms11173-s3.xlsx-Suppl_Table2_customGeneSets_gmt-Unnamed_349
Caption: Supplementary Data 2Brain disorders gene sets and genes. Differentially expressed gene lists were mined from the indicated publication or PubMed identifier (PMID)

Genes (14): ABLIM2 DNAH9 FGF18 GOLGA2 HNRNPC ICA1 KCNJ6 MSN PTPRC RBFOX2 RGR SNX10 TMEM158 ZNF8
Column: ncomms11173-s3.xlsx-Suppl_Table2_customGeneSets_gmt-Unnamed_350
Caption: Supplementary Data 2Brain disorders gene sets and genes. Differentially expressed gene lists were mined from the indicated publication or PubMed identifier (PMID)

Genes (14): CADM1 CTSD F10 FGFR1 ITPR3 KCTD8 MAPKAPK3 MYH7 NCKAP1 PPP1CA PSD SCN4B SHKBP1 SYT17
Column: ncomms11173-s3.xlsx-Suppl_Table2_customGeneSets_gmt-Unnamed_351
Caption: Supplementary Data 2Brain disorders gene sets and genes. Differentially expressed gene lists were mined from the indicated publication or PubMed identifier (PMID)

Genes (14): ALG12 APBB2 CADPS CPE FGFR3 GLP1R HYPK MAPK13 MKRN3 PRAME SCG2 SDC4 SELP TRPC1
Column: ncomms11173-s3.xlsx-Suppl_Table2_customGeneSets_gmt-Unnamed_352
Caption: Supplementary Data 2Brain disorders gene sets and genes. Differentially expressed gene lists were mined from the indicated publication or PubMed identifier (PMID)

Genes (15): ABCD1 ACSL6 ASB15 CDKN1A EEF1A1 EOMES EPOP FGL1 H3C2 KIFAP3 MLH3 NADK RUNDC3B SACK1C SEC23B
Column: ncomms11173-s3.xlsx-Suppl_Table2_customGeneSets_gmt-Unnamed_353
Caption: Supplementary Data 2Brain disorders gene sets and genes. Differentially expressed gene lists were mined from the indicated publication or PubMed identifier (PMID)

Genes (14): CNOT6 DNAJA2 DUSP29 FKBP8 ITGAV MGME1 OR52B4 PAK5 RFX2 SIPA1 STOML1 TIAM1 TOX2 ZNRF4
Column: ncomms11173-s3.xlsx-Suppl_Table2_customGeneSets_gmt-Unnamed_354
Caption: Supplementary Data 2Brain disorders gene sets and genes. Differentially expressed gene lists were mined from the indicated publication or PubMed identifier (PMID)

Genes (15): ABL1 BRINP1 CXCR3 FLII GRIN2B HAUS2 IPCEF1 MYBPC1 OR8D1 PAK6 RAI14 SGPL1 TNFRSF1A TRAP1 XPR1
Column: ncomms11173-s3.xlsx-Suppl_Table2_customGeneSets_gmt-Unnamed_355
Caption: Supplementary Data 2Brain disorders gene sets and genes. Differentially expressed gene lists were mined from the indicated publication or PubMed identifier (PMID)

Genes (15): CEBPD DMTN FAM174B FLNA FMN1 HSF1 IFNA7 JMJD6 JPH1 MYH6 MZF1 PBXIP1 PTPMT1 SLC1A4 ZBTB46
Column: ncomms11173-s3.xlsx-Suppl_Table2_customGeneSets_gmt-Unnamed_356
Caption: Supplementary Data 2Brain disorders gene sets and genes. Differentially expressed gene lists were mined from the indicated publication or PubMed identifier (PMID)

Genes (14): CRISPLD1 DOP1A DYSF FLNC FN1 GJA1 HPCA MARCHF3 PLA2G12B PON2 SPINT2 TPD52 TTC3 UCHL3
Column: ncomms11173-s3.xlsx-Suppl_Table2_customGeneSets_gmt-Unnamed_357
Caption: Supplementary Data 2Brain disorders gene sets and genes. Differentially expressed gene lists were mined from the indicated publication or PubMed identifier (PMID)

Genes (13): AP3B2 ARHGAP10 CTNS FMO2 MATR3 NOL3 NPHS1 PLIN2 PPP1R3F RARRES2 SEMA3A TRIP12 TUSC3
Column: ncomms11173-s3.xlsx-Suppl_Table2_customGeneSets_gmt-Unnamed_358
Caption: Supplementary Data 2Brain disorders gene sets and genes. Differentially expressed gene lists were mined from the indicated publication or PubMed identifier (PMID)

Genes (15): ABI3BP CWH43 DDR1 EDAR FOLH1 GDAP1L1 HCST JAKMIP1 MAEA MTCL2 PDE2A PNISR PSME1 S100A6 TMED5
Column: ncomms11173-s3.xlsx-Suppl_Table2_customGeneSets_gmt-Unnamed_359
Caption: Supplementary Data 2Brain disorders gene sets and genes. Differentially expressed gene lists were mined from the indicated publication or PubMed identifier (PMID)

Genes (15): BBS7 BCAN BIRC2 CLCN1 DPP10 FRAT1 GLI2 ID1 KCNF1 NANOS2 SYNE2 TCEA2 TDP1 TMEM74B WAPL
Column: ncomms11173-s3.xlsx-Suppl_Table2_customGeneSets_gmt-Unnamed_360
Caption: Supplementary Data 2Brain disorders gene sets and genes. Differentially expressed gene lists were mined from the indicated publication or PubMed identifier (PMID)

Genes (14): B2M BEST3 BOC FSTL3 LGALS3 LIN28B RNF25 ROR1 SGSM3 SLC25A1 STEAP1 SYN1 TCEAL5 TRAPPC9
Column: ncomms11173-s3.xlsx-Suppl_Table2_customGeneSets_gmt-Unnamed_361
Caption: Supplementary Data 2Brain disorders gene sets and genes. Differentially expressed gene lists were mined from the indicated publication or PubMed identifier (PMID)

Genes (15): CX3CL1 FAM241B FNDC10 FTH1 HSPA6 ICA1L NBL1 OVOL2 PARP3 PHKG1 PSG9 PSME1 RAB5C SCPEP1 SLC25A33
Column: ncomms11173-s3.xlsx-Suppl_Table2_customGeneSets_gmt-Unnamed_362
Caption: Supplementary Data 2Brain disorders gene sets and genes. Differentially expressed gene lists were mined from the indicated publication or PubMed identifier (PMID)

Genes (14): ABI1 ARHGEF15 CADPS CCNA2 CD14 DLG3 ELOVL4 FTL MAP3K2 NEFH NPR3 SCAMP5 SLC6A1 SLC6A18
Column: ncomms11173-s3.xlsx-Suppl_Table2_customGeneSets_gmt-Unnamed_363
Caption: Supplementary Data 2Brain disorders gene sets and genes. Differentially expressed gene lists were mined from the indicated publication or PubMed identifier (PMID)

Genes (14): ASB14 DLX2 ENOPH1 F12 FUT2 GSR HACD2 LRFN4 NCBP2 NELL2 RPS6 SP6 SPDL1 TRAPPC2
Column: ncomms11173-s3.xlsx-Suppl_Table2_customGeneSets_gmt-Unnamed_364
Caption: Supplementary Data 2Brain disorders gene sets and genes. Differentially expressed gene lists were mined from the indicated publication or PubMed identifier (PMID)

Genes (15): ALDH7A1 BDH2 CACNA2D2 CRMP1 FAM181A FXR1 GDAP1 GPR137B KLK3 NUAK1 PIP4P1 PLSCR1 PMEPA1 RSAD2 SEC11A
Column: ncomms11173-s3.xlsx-Suppl_Table2_customGeneSets_gmt-Unnamed_365
Caption: Supplementary Data 2Brain disorders gene sets and genes. Differentially expressed gene lists were mined from the indicated publication or PubMed identifier (PMID)

Genes (14): C3orf18 FAN1 FYCO1 GLIS3 GRAMD2B H2AX IL6ST LRRN1 NGEF PAM SYPL1 TAC4 TRAPPC14 WIZ
Column: ncomms11173-s3.xlsx-Suppl_Table2_customGeneSets_gmt-Unnamed_366
Caption: Supplementary Data 2Brain disorders gene sets and genes. Differentially expressed gene lists were mined from the indicated publication or PubMed identifier (PMID)

Genes (15): AARS1 ACP4 ACTN4 ATP2A2 C3AR1 CAMK1 FYN IRF9 KCNIP1 LCMT1 LYST RGMA RREB1 SCYL1 TRIM47
Column: ncomms11173-s3.xlsx-Suppl_Table2_customGeneSets_gmt-Unnamed_367
Caption: Supplementary Data 2Brain disorders gene sets and genes. Differentially expressed gene lists were mined from the indicated publication or PubMed identifier (PMID)

Genes (15): CACNB3 DLG1 DYNLT1 FAM234B FLRT3 FZD10 HEBP1 NAALADL1 OSBPL10 PI16 RPSA SH3GL2 SIX5 SLC6A3 TRAM2
Column: ncomms11173-s3.xlsx-Suppl_Table2_customGeneSets_gmt-Unnamed_368
Caption: Supplementary Data 2Brain disorders gene sets and genes. Differentially expressed gene lists were mined from the indicated publication or PubMed identifier (PMID)

Genes (14): ARTN ASNS CHST3 FZR1 ITGB1 NDN P3H2 PNCK RDH5 SAE1 SGSM1 STMN2 TRMT61A UAP1L1
Column: ncomms11173-s3.xlsx-Suppl_Table2_customGeneSets_gmt-Unnamed_369
Caption: Supplementary Data 2Brain disorders gene sets and genes. Differentially expressed gene lists were mined from the indicated publication or PubMed identifier (PMID)

Genes (15): ANTXR2 CDH1 DOK4 G6PD H1-2 HEY2 HOXC11 KHK MICU1 NHERF1 PDLIM5 PPP1R3F PTPN5 SCT SLC36A4
Column: ncomms11173-s3.xlsx-Suppl_Table2_customGeneSets_gmt-Unnamed_370
Caption: Supplementary Data 2Brain disorders gene sets and genes. Differentially expressed gene lists were mined from the indicated publication or PubMed identifier (PMID)

Genes (15): ACOT7 CBR3 CDC50B CHGA GAB2 GFAP GHITM KIR3DL1 MT1M POLR2L PUM1 RPL36A SMIM21 SMTN TSPAN9
Column: ncomms11173-s3.xlsx-Suppl_Table2_customGeneSets_gmt-Unnamed_371
Caption: Supplementary Data 2Brain disorders gene sets and genes. Differentially expressed gene lists were mined from the indicated publication or PubMed identifier (PMID)

Genes (14): B2M BCL11A DNALI1 GABRQ GSX1 ME1 PDIA3 PKIB PLCL2 REC8 RPS6KB1 SH3GL2 SNPH VPS53
Column: ncomms11173-s3.xlsx-Suppl_Table2_customGeneSets_gmt-Unnamed_372
Caption: Supplementary Data 2Brain disorders gene sets and genes. Differentially expressed gene lists were mined from the indicated publication or PubMed identifier (PMID)

Genes (14): DELE1 DLEC1 DYNLRB2 GAD1 GADD45B GFRA2 HSDL2 LARS2 NCKIPSD SLC35F1 SSR2 TAF9 TBC1D30 WNT8A
Column: ncomms11173-s3.xlsx-Suppl_Table2_customGeneSets_gmt-Unnamed_373
Caption: Supplementary Data 2Brain disorders gene sets and genes. Differentially expressed gene lists were mined from the indicated publication or PubMed identifier (PMID)

Genes (15): GADD45G GAP43 HNF1A LRIG2 MT1A MT1F NDUFB11 OIT3 PRSS12 PSEN2 RAB40C TCEAL5 TRIM56 UBE2C VPS35L
Column: ncomms11173-s3.xlsx-Suppl_Table2_customGeneSets_gmt-Unnamed_374
Caption: Supplementary Data 2Brain disorders gene sets and genes. Differentially expressed gene lists were mined from the indicated publication or PubMed identifier (PMID)

Genes (14): ACHE BCL2L11 CDK4 DIRAS1 F3 FOS GAGE4 NECAP2 OR2AT4 SDAD1 SMO SYN2 SYTL2 TGM4
Column: ncomms11173-s3.xlsx-Suppl_Table2_customGeneSets_gmt-Unnamed_375
Caption: Supplementary Data 2Brain disorders gene sets and genes. Differentially expressed gene lists were mined from the indicated publication or PubMed identifier (PMID)

Genes (13): AMPH ATG16L1 BCL2L1 CCDC102A CCL13 CD48 CDH16 EMP3 GAGE6 KCNMA1 NPY RASL11B SBF2
Column: ncomms11173-s3.xlsx-Suppl_Table2_customGeneSets_gmt-Unnamed_376
Caption: Supplementary Data 2Brain disorders gene sets and genes. Differentially expressed gene lists were mined from the indicated publication or PubMed identifier (PMID)

Genes (14): ATG16L1 ATP5MJ GAK GALNT14 GPC1 GPR157 LFNG MCM6 MT1X NR2F1 OR11A1 PDE8A TMEM132A TMEM82
Column: ncomms11173-s3.xlsx-Suppl_Table2_customGeneSets_gmt-Unnamed_377
Caption: Supplementary Data 2Brain disorders gene sets and genes. Differentially expressed gene lists were mined from the indicated publication or PubMed identifier (PMID)

Genes (12): C1QTNF5 CCDC184 ELF1 GALNT1 IL13 LPGAT1 POFUT3 RGS7 SCN3B SLC16A10 SOD2 TRIM24
Column: ncomms11173-s3.xlsx-Suppl_Table2_customGeneSets_gmt-Unnamed_378
Caption: Supplementary Data 2Brain disorders gene sets and genes. Differentially expressed gene lists were mined from the indicated publication or PubMed identifier (PMID)

Genes (14): AMPD1 B3GALNT1 CCDC184 ECE1 GALNT6 IGF2BP2 LACC1 MADCAM1 MT1G NPNT PGD SDK1 SHISAL1 SV2B
Column: ncomms11173-s3.xlsx-Suppl_Table2_customGeneSets_gmt-Unnamed_379
Caption: Supplementary Data 2Brain disorders gene sets and genes. Differentially expressed gene lists were mined from the indicated publication or PubMed identifier (PMID)

Genes (14): CFAP74 FGFRL1 GALNT8 GPR176 HNRNPC ITCH KRT85 LPXN MTPN NEK9 NPC2 SNAP91 SPINT2 TSHZ2
Column: ncomms11173-s3.xlsx-Suppl_Table2_customGeneSets_gmt-Unnamed_380
Caption: Supplementary Data 2Brain disorders gene sets and genes. Differentially expressed gene lists were mined from the indicated publication or PubMed identifier (PMID)

Genes (14): CTDSP2 DCAF4 EIF1AD EIF3E FOXQ1 GAMT IQGAP3 MDGA2 NBEAL2 SLC16A9 SPON2 TAFA2 TTBK2 ZBED2
Column: ncomms11173-s3.xlsx-Suppl_Table2_customGeneSets_gmt-Unnamed_381
Caption: Supplementary Data 2Brain disorders gene sets and genes. Differentially expressed gene lists were mined from the indicated publication or PubMed identifier (PMID)

Genes (14): ADCY3 ASB13 FRMD6 GAS1 GLMP GON4L GUCY1A1 ITGA1 NDUFS2 PLA2G12A POTEA PPM1F SERPINA3 XKR4
Column: ncomms11173-s3.xlsx-Suppl_Table2_customGeneSets_gmt-Unnamed_382
Caption: Supplementary Data 2Brain disorders gene sets and genes. Differentially expressed gene lists were mined from the indicated publication or PubMed identifier (PMID)

Genes (13): ADGRL1 CC2D1A CHSY1 COL8A1 GAS2L1 GOT1 INTS9 KIF5C PSMD2 RRBP1 SPINK1 TCF23 TSPAN7
Column: ncomms11173-s3.xlsx-Suppl_Table2_customGeneSets_gmt-Unnamed_383
Caption: Supplementary Data 2Brain disorders gene sets and genes. Differentially expressed gene lists were mined from the indicated publication or PubMed identifier (PMID)

Genes (14): AQP1 C12orf56 COPG1 EEF1AKMT1 GALC GBP1 HS3ST2 HYAL3 LAMB2 MRPS15 NDUFA6 PTGDS SEC11C UPK1B
Column: ncomms11173-s3.xlsx-Suppl_Table2_customGeneSets_gmt-Unnamed_384
Caption: Supplementary Data 2Brain disorders gene sets and genes. Differentially expressed gene lists were mined from the indicated publication or PubMed identifier (PMID)

Genes (14): ADSS2 CABP7 CACNA2D3 CD80 GBP2 GNA13 HSPE1 ITGB8 LPP MYT1 PTH2 SLC75A1 TGFB3 WSB2
Column: ncomms11173-s3.xlsx-Suppl_Table2_customGeneSets_gmt-Unnamed_385
Caption: Supplementary Data 2Brain disorders gene sets and genes. Differentially expressed gene lists were mined from the indicated publication or PubMed identifier (PMID)

Genes (13): AARS1 BGN FASLG FNDC9 GCC1 KIAA1549L LPAR4 PCDHGA9 RPS3 SP8 ST8SIA2 TMEM141 UBXN2A
Column: ncomms11173-s3.xlsx-Suppl_Table2_customGeneSets_gmt-Unnamed_386
Caption: Supplementary Data 2Brain disorders gene sets and genes. Differentially expressed gene lists were mined from the indicated publication or PubMed identifier (PMID)

Genes (13): ACTL6A ADCY8 CAPNS1 CCDC50 CREB3L4 CX3CL1 GATA3 GCLC KIAA0513 MFSD1 NT5M PPP3CB RAB15
Column: ncomms11173-s3.xlsx-Suppl_Table2_customGeneSets_gmt-Unnamed_387
Caption: Supplementary Data 2Brain disorders gene sets and genes. Differentially expressed gene lists were mined from the indicated publication or PubMed identifier (PMID)

Genes (14): AP5M1 CDC20B FXYD7 GDF1 GMPR IFIT1 PCGF6 PIK3C2G PLA2G10 PSMB6 SEPTIN6 SLITRK4 SNX32 TMEM106B
Column: ncomms11173-s3.xlsx-Suppl_Table2_customGeneSets_gmt-Unnamed_388
Caption: Supplementary Data 2Brain disorders gene sets and genes. Differentially expressed gene lists were mined from the indicated publication or PubMed identifier (PMID)

Genes (11): ACYP1 CPNE5 FAM131B GDF9 GINM1 GUCY1B1 IFNA21 KCNK4 MRGPRD RASL12 SLC39A1
Column: ncomms11173-s3.xlsx-Suppl_Table2_customGeneSets_gmt-Unnamed_389
Caption: Supplementary Data 2Brain disorders gene sets and genes. Differentially expressed gene lists were mined from the indicated publication or PubMed identifier (PMID)

Genes (14): ADPRHL1 ARL11 CHST6 EYA2 G3BP2 GEM LRRC32 MIA PAX4 PRDX2 RAX2 SNCA SPAG4 TMEM130
Column: ncomms11173-s3.xlsx-Suppl_Table2_customGeneSets_gmt-Unnamed_390
Caption: Supplementary Data 2Brain disorders gene sets and genes. Differentially expressed gene lists were mined from the indicated publication or PubMed identifier (PMID)

Genes (12): BSN FRMD8 GFAP HDAC6 IGF2BP1 OLFM1 PCDHGB5 PPL RHEBL1 RTN2 SPSB2 SYTL4
Column: ncomms11173-s3.xlsx-Suppl_Table2_customGeneSets_gmt-Unnamed_391
Caption: Supplementary Data 2Brain disorders gene sets and genes. Differentially expressed gene lists were mined from the indicated publication or PubMed identifier (PMID)

Genes (13): CCR2 DPAGT1 GFPT2 MASP2 NEDD8 NOCT OXR1 P4HA2 PIK3CB PLIN1 POPDC3 PRXL2C STMN4
Column: ncomms11173-s3.xlsx-Suppl_Table2_customGeneSets_gmt-Unnamed_392
Caption: Supplementary Data 2Brain disorders gene sets and genes. Differentially expressed gene lists were mined from the indicated publication or PubMed identifier (PMID)

Genes (12): CADM3 CELF3 CIT GGA1 MTMR11 PREP RASD2 SACM1L SALL4 SMARCA1 SPX TMEM150A
Column: ncomms11173-s3.xlsx-Suppl_Table2_customGeneSets_gmt-Unnamed_393
Caption: Supplementary Data 2Brain disorders gene sets and genes. Differentially expressed gene lists were mined from the indicated publication or PubMed identifier (PMID)

Genes (12): CCKBR GGA2 IRX3 KCNQ3 LIPH NPLOC4 OR52H1 PDIA3 RTF2 SLC35D4 SSTR1 VASH2
Column: ncomms11173-s3.xlsx-Suppl_Table2_customGeneSets_gmt-Unnamed_394
Caption: Supplementary Data 2Brain disorders gene sets and genes. Differentially expressed gene lists were mined from the indicated publication or PubMed identifier (PMID)

Genes (12): ACSL3 C1QTNF4 C5orf22 CCND1 EIF4B GGPS1 INPP5B ITPKB PEBP1 SRA1 TMEM79 TYMP
Column: ncomms11173-s3.xlsx-Suppl_Table2_customGeneSets_gmt-Unnamed_395
Caption: Supplementary Data 2Brain disorders gene sets and genes. Differentially expressed gene lists were mined from the indicated publication or PubMed identifier (PMID)

Genes (12): ACSL1 BCLAF1 CFAP157 CHN1 CHRNA4 CIDEA FBXO4 GGT1 IFT122 MOGAT3 PAQR9 PRR14
Column: ncomms11173-s3.xlsx-Suppl_Table2_customGeneSets_gmt-Unnamed_396
Caption: Supplementary Data 2Brain disorders gene sets and genes. Differentially expressed gene lists were mined from the indicated publication or PubMed identifier (PMID)

Genes (13): AGTRAP ARHGAP22 ASNSD1 C1orf87 CALY CAP2 CDK13 GJA1 GJA3 GK HMGCR OPN1LW TMEM169
Column: ncomms11173-s3.xlsx-Suppl_Table2_customGeneSets_gmt-Unnamed_397
Caption: Supplementary Data 2Brain disorders gene sets and genes. Differentially expressed gene lists were mined from the indicated publication or PubMed identifier (PMID)

Genes (12): APBB3 CCL4 CD151 GJB1 LPAR4 MAK MGST3 NDRG4 PLTP SNU13 SUPT16H UBXN8
Column: ncomms11173-s3.xlsx-Suppl_Table2_customGeneSets_gmt-Unnamed_398
Caption: Supplementary Data 2Brain disorders gene sets and genes. Differentially expressed gene lists were mined from the indicated publication or PubMed identifier (PMID)

Genes (12): AGR2 BTF3 GLI2 INMT LRRC20 NCBP1 NCKAP1L NOL11 PEX11B RAB33A WDR17 ZMYM3
Column: ncomms11173-s3.xlsx-Suppl_Table2_customGeneSets_gmt-Unnamed_399
Caption: Supplementary Data 2Brain disorders gene sets and genes. Differentially expressed gene lists were mined from the indicated publication or PubMed identifier (PMID)

Genes (12): AARSD1 ANGPT1 CKB DPP10 ESRP1 GLRA3 HCFC1R1 KIF3C LRRC20 SERTAD3 SLC43A3 SQSTM1
Column: ncomms11173-s3.xlsx-Suppl_Table2_customGeneSets_gmt-Unnamed_400
Caption: Supplementary Data 2Brain disorders gene sets and genes. Differentially expressed gene lists were mined from the indicated publication or PubMed identifier (PMID)

Genes (10): ANGPT1 ENC1 GTPBP8 IRX5 MAN2A2 NMNAT2 NOP53 TSPYL1 USP10 ZNF561
Column: ncomms11173-s3.xlsx-Suppl_Table2_customGeneSets_gmt-Unnamed_401
Caption: Supplementary Data 2Brain disorders gene sets and genes. Differentially expressed gene lists were mined from the indicated publication or PubMed identifier (PMID)

Genes (12): ATP13A2 ATP1B4 BMP1 CHST15 GMEB2 LMBR1 MCM4 OSGIN1 PHLDA3 PXYLP1 SLC5A3 TUBB4A
Column: ncomms11173-s3.xlsx-Suppl_Table2_customGeneSets_gmt-Unnamed_402
Caption: Supplementary Data 2Brain disorders gene sets and genes. Differentially expressed gene lists were mined from the indicated publication or PubMed identifier (PMID)

Genes (11): AEBP1 ANKRD29 CCL19 CMTR1 CNIH3 EIF1 GMFB NUS1 PPRC1 RBFOX1 SDC3
Column: ncomms11173-s3.xlsx-Suppl_Table2_customGeneSets_gmt-Unnamed_403
Caption: Supplementary Data 2Brain disorders gene sets and genes. Differentially expressed gene lists were mined from the indicated publication or PubMed identifier (PMID)

Genes (12): BTK FH FOXJ1 GMNN GTF2A1 PCP4L1 RBFOX1 RND1 SCAMP1 SNCA TAGLN3 WDR1
Column: ncomms11173-s3.xlsx-Suppl_Table2_customGeneSets_gmt-Unnamed_404
Caption: Supplementary Data 2Brain disorders gene sets and genes. Differentially expressed gene lists were mined from the indicated publication or PubMed identifier (PMID)

Genes (11): ARNT BCL6B CELF1 FBXO34 GMPR IQCE NECAB1 PLXDC2 RBFOX1 SYT3 TGM2
Column: ncomms11173-s3.xlsx-Suppl_Table2_customGeneSets_gmt-Unnamed_405
Caption: Supplementary Data 2Brain disorders gene sets and genes. Differentially expressed gene lists were mined from the indicated publication or PubMed identifier (PMID)

Genes (11): CTCF ERGIC3 FABP6 FBXO33 GMPS OR3A1 POFUT2 RIT2 SGPL1 ZNF184 ZSCAN12
Column: ncomms11173-s3.xlsx-Suppl_Table2_customGeneSets_gmt-Unnamed_406
Caption: Supplementary Data 2Brain disorders gene sets and genes. Differentially expressed gene lists were mined from the indicated publication or PubMed identifier (PMID)

Genes (10): ABLIM3 CMTM4 DDX24 DPP6 GNA12 JAK1 LRRC18 PRMT7 PTPRD SNURF
Column: ncomms11173-s3.xlsx-Suppl_Table2_customGeneSets_gmt-Unnamed_407
Caption: Supplementary Data 2Brain disorders gene sets and genes. Differentially expressed gene lists were mined from the indicated publication or PubMed identifier (PMID)

Genes (10): C6orf136 DMXL2 EIF4A1 GNAI3 GPC4 KIF5C MRPS25 OR1N1 PANK4 ZFP36L1
Column: ncomms11173-s3.xlsx-Suppl_Table2_customGeneSets_gmt-Unnamed_408
Caption: Supplementary Data 2Brain disorders gene sets and genes. Differentially expressed gene lists were mined from the indicated publication or PubMed identifier (PMID)

Genes (10): CFL2 GNAZ KIT LRFN5 MELK MRPL15 PNRC1 PPP1R2 PRAMEF1 SLC40A1
Column: ncomms11173-s3.xlsx-Suppl_Table2_customGeneSets_gmt-Unnamed_409
Caption: Supplementary Data 2Brain disorders gene sets and genes. Differentially expressed gene lists were mined from the indicated publication or PubMed identifier (PMID)

Genes (11): ANKK1 APOC1 DCLK1 FOCAD GNG7 GNL3 GOLGA1 NXNL2 PIWIL2 STX8 TRAPPC14
Column: ncomms11173-s3.xlsx-Suppl_Table2_customGeneSets_gmt-Unnamed_410
Caption: Supplementary Data 2Brain disorders gene sets and genes. Differentially expressed gene lists were mined from the indicated publication or PubMed identifier (PMID)

Genes (11): ABHD14A ABLIM3 ADGRB3 C17orf58 CDC25A FLRT1 GOLGA3 IGSF21 ITGAE RFT1 SOCS6
Column: ncomms11173-s3.xlsx-Suppl_Table2_customGeneSets_gmt-Unnamed_411
Caption: Supplementary Data 2Brain disorders gene sets and genes. Differentially expressed gene lists were mined from the indicated publication or PubMed identifier (PMID)

Genes (11): ATP5MG CDH13 CNIH2 GOLGA4 MAP2K5 NLK PAWR RIPK2 SLC39A12 TPP1 UBE2F
Column: ncomms11173-s3.xlsx-Suppl_Table2_customGeneSets_gmt-Unnamed_412
Caption: Supplementary Data 2Brain disorders gene sets and genes. Differentially expressed gene lists were mined from the indicated publication or PubMed identifier (PMID)

Genes (10): CYSLTR2 FBXO6 GOLGB1 GPRIN3 IFITM10 ITGA3 MAP2K5 PHACTR4 STMN3 TRIM32
Column: ncomms11173-s3.xlsx-Suppl_Table2_customGeneSets_gmt-Unnamed_413
Caption: Supplementary Data 2Brain disorders gene sets and genes. Differentially expressed gene lists were mined from the indicated publication or PubMed identifier (PMID)

Genes (10): C1orf198 FIBP GOSR1 ITGB1 PCSK2 PLXNB1 RAP1GAP RIMKLA SPDYE1 TMEM184C
Column: ncomms11173-s3.xlsx-Suppl_Table2_customGeneSets_gmt-Unnamed_414
Caption: Supplementary Data 2Brain disorders gene sets and genes. Differentially expressed gene lists were mined from the indicated publication or PubMed identifier (PMID)

Genes (10): APLP1 CACFD1 CYP2E1 ENHO GOSR2 NTN4 NTRK2 RNF144A RNF186 TAGLN3
Column: ncomms11173-s3.xlsx-Suppl_Table2_customGeneSets_gmt-Unnamed_415
Caption: Supplementary Data 2Brain disorders gene sets and genes. Differentially expressed gene lists were mined from the indicated publication or PubMed identifier (PMID)

Genes (11): B9D2 CPLX1 DNER EIF4E FKBP9 GPC4 PCLAF PNOC RCBTB1 SHISA4 STAT2
Column: ncomms11173-s3.xlsx-Suppl_Table2_customGeneSets_gmt-Unnamed_416
Caption: Supplementary Data 2Brain disorders gene sets and genes. Differentially expressed gene lists were mined from the indicated publication or PubMed identifier (PMID)

Genes (10): ALDH3A1 CARD14 CLDN12 EID2B GABRB3 GPM6B MMP17 MRPL34 SCG3 TRIM3
Column: ncomms11173-s3.xlsx-Suppl_Table2_customGeneSets_gmt-Unnamed_417
Caption: Supplementary Data 2Brain disorders gene sets and genes. Differentially expressed gene lists were mined from the indicated publication or PubMed identifier (PMID)

Genes (11): ACTR3B ARPP21 CMKLR2 EML3 HARS1 HMG20A LGALS12 PBX2 PCNT PNMA2 ST13
Column: ncomms11173-s3.xlsx-Suppl_Table2_customGeneSets_gmt-Unnamed_418
Caption: Supplementary Data 2Brain disorders gene sets and genes. Differentially expressed gene lists were mined from the indicated publication or PubMed identifier (PMID)

Genes (10): ARF4 CSNK1D FUCA1 GPR107 GPRIN1 HSH2D MADD NRXN3 OSGIN1 PHYHIP
Column: ncomms11173-s3.xlsx-Suppl_Table2_customGeneSets_gmt-Unnamed_419
Caption: Supplementary Data 2Brain disorders gene sets and genes. Differentially expressed gene lists were mined from the indicated publication or PubMed identifier (PMID)

Genes (11): BATF3 CKS2 DHX40 GCC2 GPR4 KIF23 MADD MPP2 SEC14L4 SNRPN TMOD1
Column: ncomms11173-s3.xlsx-Suppl_Table2_customGeneSets_gmt-Unnamed_420
Caption: Supplementary Data 2Brain disorders gene sets and genes. Differentially expressed gene lists were mined from the indicated publication or PubMed identifier (PMID)

Genes (11): ADGRG1 BSCL2 CAMK1D DORIP1 HNRNPA0 ICA1 ITPR1 LIMD1 OR4A15 RND2 SRSF1
Column: ncomms11173-s3.xlsx-Suppl_Table2_customGeneSets_gmt-Unnamed_421
Caption: Supplementary Data 2Brain disorders gene sets and genes. Differentially expressed gene lists were mined from the indicated publication or PubMed identifier (PMID)

Paper: PMC4821887 (part 6 of 8)
